Paper: PMC9487048
Source: Rummagene, which extracts columns of genes from supplementary tables. Genes are given as human symbols even where the study used another organism, and not in the table's order.

Column: 12885_2022_Article_10087.nxml--Gene_markers
Caption: cancer treatment[37]. TIMER algorithm was performed in TIMER2.0 database to investigate the relationship between NR1H**4**  Correlation analysis between NR1H4 and markers of immune cells in ccRCC by TIMERCD8ACD8BCD3DCD3ECD2CD19CD79ACD86CD115 (CSF1R)CCL2CD68IL10INOS (NOS2)IRF5COX2(PTGS2)CD163VSIG4MS4A4ACD66b (CEACAM8)CD11b (ITGAM)CCR7KIR2DL1KIR2DL3KIR2DL4KIR3DL1KIR3DL2KIR3DL3KIR2DS4HLA-DPB1HLA-DQB1HLA-DRAHLA-DPA1BDCA-1 (CD1C)BDCA-4 (NRP1)CD11c (ITGAX)T-bet (TBX21)STAT4STAT1IFN-γ (IFNG)TNF-α (TNF)GATA3STAT6STAT5AIL13BCL6IL21STAT3IL17AFOXP3CCR8STAT5BTGF-β (TGFB1)PD-1 (PDCD1)CTLA4TIM-3 (HAVCR2)GZMBLAG3PDL1 (CD274)
Genes (43): BCL6, CCL2, CCR7, CCR8, CD163, CD19, CD2, CD3D, CD3E, CD68, CD79A, CD86, CD8A, CD8B, CTLA4, FOXP3, GATA3, GZMB, HLA-DPA1, HLA-DPB1, HLA-DQB1, HLA-DRA, IL10, IL13, IL17A, IL21, IRF5, KIR2DL1, KIR2DL3, KIR2DL4, KIR2DS4, KIR3DL1, KIR3DL2, KIR3DL3, LAG3, MS4A4A, STAT1, STAT3, STAT4, STAT5A, STAT5B, STAT6, VSIG4
